Source: Rummagene, which extracts columns of genes from supplementary tables. Genes are given as human symbols even where the study used another organism, and not in the table's order.

Genes (117): SPATS1, CALCRL, KLHL2, AGTRAP, FAT1, AP5S1, HORMAD1, MYBPH, SKIL, GARIN6, VASN, ZAN, KIAA1614, GBP2, APOBEC3A, ISCU, SLC2A6, GAGE1, HYPK, PTH2, SMPD2, SLC33A2, FBXO42, DNAI7, IFNW1, PSMA5, KLK9, CHRNA7, OR4K17, ZNF7, STK40, SEC14L5, SLC35E3, GPAA1, ARPC5, PCDHAC1, TMEM156, C20orf204, ZNF688, ARAF, HIBADH, BNIP1, MPZL3, CACNA1F, ANKRD22, RAD54L2, RAB7A, NPR3, DNAJB7, URB2, GMPR, PGLYRP3, OR4C15, PURA, MMP25, CD160, CDH2, CDC123, MYH1, ASS1, ZNF142, AHSP, ADA, ZNF212, PPP1R10, IQCF6, THBS3, MMADHC, NTNG2, MTTP, FLRT3, MAP3K8, SCG2, SLC5A7, MT1A, COLGALT1, PNPLA5, ADGRB1, ATP2B2, TNK1, CCL24, CHST3, PMS2, CNTF, MDFI, CITED1, PDHX, KLF9, SLC35E2B, HSPB6, PSMD10, OR2W1, CETN2, PITRM1, ALK, GJD3, KRTAP5-9, PPP1R14D, ANKZF1, CTSO, TMEM218, NFXL1, SORCS1, FRMD4B, SH3GL2, PRPSAP1, GABRA6, RMI2, HCRTR2, SLC38A3, CATSPER1, FSTL4, NECAB2, FNIP1, FBXO32, NDUFA12, RAB33A
Column: DataSheet_1.docx-0-Supplemental_table1_Differentially_expressed_mRNA_of_overweight_obesity_and_obesity_with_metabolic_syndrome_in_VAT
Caption: DE mRNAs of overweight, obesity and obesity with MS in both VAT and SAT (**Supplemental Tables 1**)  Click here for additional data file

Genes (154): AGR2, HLA-DRA, GAGE1, FBXO15, ITGA6, OPRPN, ZNF624, MMP26, CHIC1, TMEM161B, TEKT2, SPAG4, DDT, MYBPC2, CCDC146, CTNS, HMGCS2, ALKBH1, FGF12, RBM4, CD79A, MAP2K4, PLA2G1B, DMRT2, ANKRD1, CACNA1E, FBXL14, TMEM95, FANCE, ZNF384, STK40, YY1AP1, NDP, MUCL1, SLC9A7, FRG2, RAP2A, VEZT, IL10RB, ATP1A2, SLC2A6, TFAP2B, FOXJ3, SPATA22, ST6GALNAC5, BLTP2, KCNJ8, KRT20, SLC22A17, PCNX4, KRTAP12-1, SOCS5, ZNF576, CHRNA7, BNIP2, CASQ1, SKIC8, FYTTD1, KRT6B, NDUFAF7, LARP6, MAGEB2, SUSD1, GALR2, PDCL, MKRN2, CA10, FOXS1, ZNHIT3, SOX6, SNRPD2, H3C3, ARGLU1, CETP, NDUFA12, CEP85, AMZ1, OR2H2, SMPD1, SPATA7, OR10P1, NALCN, ENO2, GRHL2, TCL1B, SCGB2A1, GPHN, STRA8, CEP72, KCNQ4, OR6A2, ZFP57, CFHR1, OSBPL7, NT5C2, ANAPC16, ZWILCH, SCFD1, LRRC39, MAK16, STOML3, SFXN2, NFXL1, PNMA6A, SNRNP27, SLC35C1, CDR2L, ZG16, GCNT4, CERS3, TAAR6, MRS2, DDC, ZNF267, ZNF101, ZNF595, SKA3, TRIP12, RNF126, GATA3, TIMM50, TSPYL5, FAP, C1QTNF12, TMC3, TCN1, CALCOCO1, PIWIL2, IQCF3, CLDN10, JSRP1, DIPK1C, LYPD5, CCDC142, LIMS2, GPR17, SLC12A9, ETFBKMT, SCAP, ZMYND12, CEP55, NAPEPLD, RAP1A, ERAS, NSUN5, PTPRH, ACSL4, IGLL1, BPIFB4, CAPG, RAD9B, TTBK1, FBXO42, CGB2
Column: DataSheet_1.docx-1-Supplemental_table2_Differentially_expressed_mRNA_of_overweight_obesity_and_obesity_with_metabolic_syndrome_in_SAT
Caption: DE mRNAs of overweight, obesity and obesity with MS in both VAT and SAT (**Supplemental Tables 1**)  Click here for additional data file

Genes (69): DMRT2, FBXL14, RAD54L2, GPHN, LYPD5, CALCRL, PSMA5, FOXJ3, CATSPER1, GATA3, BNIP2, MTTP, GMPR, TSPYL5, ZNF576, ITGA6, CEP55, MMP25, DDC, SH3GL2, SLC33A2, ZNF267, SLC22A17, HMGCS2, SMPD1, TTBK1, SORCS1, SOX6, SOCS5, NT5C2, RAP2A, CTSO, FYTTD1, ZAN, SFXN2, GRHL2, MAP3K8, ENO2, GBP2, SCAP, RAB33A, ARPC5, IL10RB, HIBADH, CLDN10, TFAP2B, PRPSAP1, CA10, ALKBH1, PDCL, ACSL4, ASS1, CD160, SUSD1, ATP2B2, PCDHAC1, PDHX, SAT1, RAP1A, VEZT, CTNS, CDH2, FLRT3, NAPEPLD, ISCU, GAGE1, SNRNP27, FNIP1, RBM4
Column: DataSheet_1.docx-3-Supplemental_table4_Differentially_expressed_mRNAs_of_ccRCC_among_target_mRNAs_in_networks_of_obesity_in_VAT_and_SAT
Caption: DE mRNAs of overweight, obesity and obesity with MS in both VAT and SAT (**Supplemental Tables 1**)  Click here for additional data file

Genes (30): TFAP2B, RAB33A, ZAN, CTNS, CDH2, CATSPER1, ITGA6, ATP2B2, SCAP, GPHN, LYPD5, FLRT3, CA10, NT5C2, SUSD1, MTTP, BNIP2, IL10RB, HIBADH, ENO2, ZNF267, ACSL4, ISCU, PRPSAP1, PDCL, RAP2A, GATA3, CD160, SORCS1, MAP3K8
Column: DataSheet_1.docx-4-Supplemental_table5_Verification_of_RNAs_in_miRNA-mRNA_networks_of_obesity-related_ccRCC_in_VAT_and_SAT_using_TCGA_dataset
Caption: DE mRNAs of overweight, obesity and obesity with MS in both VAT and SAT (**Supplemental Tables 1**)  Click here for additional data file

Paper: PMC8490801
